Paper: PMC9156889
Source: Rummagene, which extracts columns of genes from supplementary tables. Genes are given as human symbols even where the study used another organism, and not in the table's order.

Column: mmc2.docx-1-Gene
Genes (22): ACTA2, ATP5F1A, BAX, BCL2, CNN1, CYCS, ELN, FASTKD2, GAPDH, MAPK1, MFAP4, MMP2, MYH10, PRKAA1, SPP1, TAGLN, TFAM, TGFB1, TIMP1, TOMM20, TPM4, VIM
